Source: Rummagene, which extracts columns of genes from supplementary tables. Genes are given as human symbols even where the study used another organism, and not in the table's order.

Genes (921): HSPBP1, WDR59, TSPAN4, PRR33, SLFN12L, ZNF821, RAPGEF2, ACER3, GTF2E1, C6, DCAKD, ATP1A1, TIRAP, PALS1, CCN6, EEA1, LNX1, TSC22D2, RDH13, SYTL2, RGS5, AMIGO2, NDUFA9, SYNPO, TCF4, HHAT, CLEC3B, STXBP6, MAP2K5, PLEKHO1, POLI, PHLDA1, VGLL4, LPIN1, CYFIP2, MRPL34, KCNAB2, MAL2, USP48, CRHR2, SLC22A7, OR2B11, CEP112, HADH, MYADM, UBE2S, MLPH, LHX3, N4BP3, EIF5, LSM8, SLC3A2, POC1B, PCDH10, TMEM132D, TMEM123, ZFAND4, NAT1, ABI3BP, OR10H1, PLCL2, ISL1, PPP1CB, SYMPK, CCDC83, RMDN2, ACTRT3, HYAL2, EXTL2, TEX9, TAOK3, PLXNA4, ZNF529, HSD17B13, ZBTB7C, ST8SIA2, YPEL4, RBM17, FLAD1, TBC1D5, ITGB8, SNX33, TXNL1, MPP7, PLAGL1, SLC26A2, CXCR6, DCLRE1C, ZNF366, ACVR1, BTNL8, CETN3, CHST11, CD27, RHOB, TMEM64, SLITRK3, LRTOMT, HTR4, GCNT3, DNAJC28, ZFPM2, GJC1, AGRN, ITSN2, ZFP36L1, APOC4, RARA, IRX3, AGPAT3, ZNF747, MOCS2, ZNF672, CCDC14, RPL37A, BRSK1, LONP1, ATP6V1A, DTNA, NAP1L4, PPP1R15B, SOCS2, NWD1, SAMD4B, DNAAF5, TMEM200C, VIPR2, KPNA3, ZP2, ZNF433, SRA1, SPAAR, AHSP, UTP18, SEPHS2, ATP6V1C2, POLD3, CNOT4, VWC2, PRR13, GPR63, PDE7A, TRMT10B, DMRTA2, BDKRB2, GLRB, MTFR1L, ZNF200, LRFN5, ZNF724, INPP5E, FASTKD5, SLC4A3, MSH2, BNC2, HRH2, GSTM4, NR5A2, DDX19B, ESCO1, NR4A2, SPRED1, BEST3, TMEM243, ZSCAN30, ZNF248, GSE1, RNF19A, G3BP2, NDUFA7, INIP, LTB4R, HSPA5, TMEM106B, RSPH3, CTSF, CALN1, CRYM, SIPA1L1, DHX37, KNTC1, NFKB1, MYBPC1, NAPEPLD, TRPS1, CLRN2, PEX5L, GPBP1, TBC1D7, SIMC1, TIPE3, APEH, ABCG4, GPAT4, RIGI, TMEM250, EFHC1, TPP1, PHAX, SLC25A19, ATXN2, INTS11, UBE2Q2, ACYP2, ADAMTS3, ITGB1, PAXBP1, PRLHR, RAD21, RPS6KA5, HS3ST5, GLB1L3, FGFR2, C1QTNF1, MYG1, SLC6A1, KIRREL3, NPY1R, CEP57, RAB5A, TMOD3, NRXN3, RBFOX1, FAM107A, RAP2B, CEP68, KCNJ12, MIS18BP1, HDAC9, ARID1B, SLC35H1, CLDN4, COL13A1, KRTAP5-1, EFHD2, HGD, TXNDC16, CAST, CAPN12, ALPK3, ENDOV, ANXA6, CYTH1, CADPS, COPZ1, C8orf34, PPP1R9B, FBXO9, SASH1, CHMP2A, CDH5, HOXB4, LZTS2, POLE2, RASGEF1A, APTX, SLC8B1, SLC6A4, WDR55, SBNO2, RBM47, NTN5, SLC8A1, RAB2A, NSD2, NBR1, SLC27A6, GATA6, ARPC1B, LENG8, MTA3, RNF34, VPS36, KCNN2, EIF4G3, SEMA4D, ARAP1, AMFR, SH3BP4, PLSCR3, TAS2R8, ZBTB4, ELAVL1, POLE4, SLC26A7, ATP8B1, ZNF706, TAFA2, CDIPT, SP1, SOWAHB, EVL, SMC5, CIB2, TFEB, MB, ESRRA, LRRC2, AP3B1, VCPKMT, N4BP1, RDX, PRPF18, LTBP2, SPON2, SOBP, TAPBPL, ZNF644, RPP14, BTG3, CRYZL1, OOSP2, WRAP53, UBE2I, EIF4A3, RBMXL2, SPATS2L, SLC25A17, P2RY2, BHLHE22, HOMER3, BAZ2B, RPSA, SMIM32, LEKR1, LSP1, ARRB2, CKAP2, IL33R, ADCY7, BANF1, CIMAP1D, EEF2, FBXO42, DBP, GNA13, AKAP10, HDGFL2, MATR3, DNAJC7, ITGA5, SNRNP40, AUTS2, FEV, DMTF1, CXXC5, FAM90A1, SGK1, RBBP8, RAB30, SCYL1, SPECC1L, USH2A, CYP26B1, SYNE1, LONRF1, CDON, CCDC80, TRPV3, EPB41L2, SEC11A, WDR20, MTRES1, WDR1, TENT4A, RNF6, ABHD14A, DNAJB8, ARHGEF7, HPS4, ICA1L, CDS1, STK25, HAPSTR1, SYT5, MKRN1, THYN1, NUP43, DAXX, CHRNA3, ELFN2, ARMC8, ANXA2, GLRX2, ZNF570, KLHL8, DECR1, NINJ2, ACSL1, RIMKLB, ATXN7L3, LGALS8, PPFIA4, SLCO1A2, PSEN2, CACYBP, NKD1, TJAP1, WDR45B, TMEM205, ZRANB3, OR7C1, ZBTB20, TRMO, EOGT, LRFN2, SPRED2, IFI35, MNS1, MYO3A, CRISPLD2, CAPN7, COL12A1, KLHL21, PPP1CC, CSNK1G2, MAZ, ZNF146, LRMDA, SCAND1, AARS1, AQP4, GFI1B, ZNF841, HOXC11, TLCD3A, GRWD1, GHRHR, DNASE1, TIGD2, OR4D10, ANKS1B, SRRM2, RIPOR3, VDAC2, LRRC8E, PSG11, TCFL5, PTPRJ, PPP1R12B, SCNN1A, ZFP36, HDAC4, PPP1R12A, HDAC11, CCNY, FAM3C, MRM1, IGF1R, LRRC8D, USP36, AMDHD1, TAF10, FBRS, SLFN5, OXSR1, OR52A1, ALDOC, SNRPN, DRC12, GLIS2, CSDE1, TMEM235, MAN1A2, PRKCG, CNR1, NAA40, CAMKK1, ANO2, MOB3C, EFNB2, HSPA8, KCNJ16, ECHDC3, ATM, CENPE, RPS6, ECSIT, NAPRT, CIMIP6, KPNA2, ZDHHC21, ERO1A, ADAM32, GM2A, UNC79, APBA3, USP2, GCH1, ZNF514, CPSF6, ZNF432, VANGL1, CLDN23, MCM4, PCK1, SATB1, BMP10, CFL1, COL10A1, SAXO1, TMED3, LCP1, OSBPL5, PLEKHB2, C1orf146, ZNF267, HPR, DHX58, PIK3AP1, CHST5, STATH, CMIP, CEP41, EGFL7, S1PR2, ECT2, NPC1, CALHM2, ITGAL, HSD17B2, SNX5, TBCEL, CYYR1, TYR, EPAS1, SLC14A1, KLF13, PJVK, RANBP3L, PPP2R2B, TUBA1B, HSP90B1, IMPDH2, MAD1L1, BIRC2, SYT16, CAMK2A, RUFY4, TCF20, FBN3, AS3MT, ELOA, TXNRD2, TRAP1, STK36, PRR11, LIPA, HACD3, PSMG4, NUP93, NIN, RNPC3, NRXN1, TRMU, MYZAP, EIF4A2, C6orf89, MFSD6, UBE2M, PTPRE, RNASET2, EBF2, RPS6KA1, BBS2, OR1L8, PHF5A, CLIP3, HINFP, QRICH1, SIDT2, RSPO1, DIAPH1, SCAF11, ADAMTSL4, IFI27, TRIM5, ERVFRD-1, CREBRF, SLC35A4, EDNRB, ZMYND8, CARMIL2, POGK, CYP26A1, CXCR5, BFAR, PTTG1IP, KAT6A, NAV1, DCLK2, KIF6, MDGA1, RAI1, TOP1, CITED2, SPMAP2, COBL, KCNJ15, SLC41A3, EPOP, KMT2E, SETD2, PSMD2, LEUTX, CCR4, MMP25, CIBAR1, MYO9B, GPX3, RBM38, LSM6, NECAP1, TRIM56, TPD52L3, CHST4, SDHAF3, MED7, ARL14EP, GMEB2, PCCA, CCDC92, RDH10, NADSYN1, PBRM1, DNAJB5, ANP32E, SLC38A2, USP25, MAP3K11, ZNF677, SIRT1, ACACB, CCNB2, CERS4, VEZF1, CBFA2T2, FBXL19, FUBP3, NFS1, KDM5B, ZNF438, ZBED4, GABRA5, MEPCE, RCHY1, RPL27A, CFAP20DC, MRPL18, IL12RB1, MSH6, NUFIP1, CTSB, MFAP5, TFG, POU2AF2, CFAP69, OTULIN, LRRC38, KLHL26, PTPN3, CALD1, LINGO1, DNAH14, RETREG2, UBTF, CHRNB3, RPL17, PLEKHA3, COP1, TRIM2, ZNF503, SLC38A4, POLR3C, VSX2, IRF2BPL, TMEM128, GRIK4, ACAD11, SMIM5, THSD7B, KRAS, SOX4, FIZ1, TAF1B, UBE2D2, LRRC4C, VAMP1, STX4, IL7R, CHSY3, TMEM165, ADRA2A, SEC24D, CNTN2, PSME3IP1, SLC19A2, CTNNA2, LRRTM4, P2RY12, UGDH, GTF2F1, GAB1, DDB2, NPM2, IRF6, NOS1, MATK, IL15, RPN1, LEF1, ZNF559, NCAPD2, CCDC112, ANKHD1, PIAS2, ELOVL6, PPM1D, ADTRP, TRNT1, SLC31A2, TMEM14C, CHRM2, BMPR1A, PTPRM, BCL11A, LAG3, GSDMD, ALDH3B2, C12orf57, ABCB9, SOHLH2, RHOA, IK, DSC2, MIB2, ATP5F1A, MLIP, SCGB2B2, SLC25A29, RNF43, RAB6B, TGIF2, TCN2, SLFNL1, UTS2B, PDE4B, TOLLIP, GRINA, DLG2, UBE2L5, AXDND1, BAG6, TSTD2, FZR1, NRG1, ZNF571, ARL10, FGGY, ZNF687, AJAP1, MYOCOS, HIVEP1, ZNF26, SLC16A7, PRKAR2A, DNAJB6, NRBP1, VTN, RAB40C, MCCC1, EML1, CAMK2D, POGLUT3, TLX1, ZFYVE9, WIPI2, SRM, BTNL9, CHRNB4, SNAP23, ADGRE3, HSPB8, PLK5, A1CF, GABRA1, STRA6, ZMYND11, PPDPFL, MTCL1, SCOC, KLF3, TAF4B, MCM9, ERI3, ZNF800, MKNK2, PLEKHG3, CDC42BPB, FEM1B, RPL18A, KIAA0319L, MYO5C, CUL3, SLC39A12, GET3, SRP54, GPC1, CHPF, ZNF585A, DDR1, ALG12, UBE2K, CORO1A, VWCE, KLK10, STOML3, TGIF1, WDR46, EPHX2, LNX2, GTF2A2, NR2E3, TCF21, NEIL2, RSBN1L, ZNF177, RAPGEF5, LTBP1, ADPGK, SLC2A14, TMEM183A, SERPINE2, ZSCAN23, SLC10A2, BRSK2, SAR1B, RASEF, CHD1, UBE2C, MLXIP, ALMS1, CDH20, PLEKHF2, XKR7, CUL4A, ERCC1, BACH1, ADAMTSL1, BRD2, CANX, ADGRG1, TMPO, NOL4, SLC16A14, KRT8, DNAH9, DOK4, CASP4, SLC29A2, ISLR2, MUC7, ANKRD11, TMEM63C, PDZRN3, FGF19, HECTD2, GABRB3, ZNF32, PDE3B, GNG7, MRPS9, PRKCD, MAP1LC3B, HRCT1, SLC38A10, ZNF311, KLRD1, TPM4, FCER2, SCAPER, DDB1, GHRL, NFKBID, GULP1, FBXO46, MEF2C, DYNC1LI2, WDR74, MRFAP1, JPH4, LGALS3BP, IL2RA, NFIB, ROBO3, DYNC2H1, NAALAD2, KLHL2, NUDT4, PYHIN1, ETV3, ENSA, MAP2, PRMT2, ATXN7, KITLG, TAOK2, MRPL48, SMARCA4, TRIM3, CRYZ, STK11, PPP1R3D, PRR5, CLN3, LZTFL1, ERMP1, NFATC4, PRDM6, MPDZ, COA1
Column: mmc2.xlsx-S1_3_MPRA_Library_Variants-SYMBOL; mmc3.xlsx-S2_1_Total_RNA-DNA_Enrichment-SYMBOL; mmc3.xlsx-S2_2_80S-40S_Enrichment-SYMBOL; mmc3.xlsx-S2_3_80S-Polysome_Enrichment-SYMBOL; mmc3.xlsx-S2_4_Polysome-Total_RNA_Enrichm-SYMBOL; and 7 more

Genes (42): NFATC4, CFAP69, LRFN5, PPP1R12A, EFNB2, NSD2, ELOA, SLC29A2, CNR1, GM2A, KNTC1, OXSR1, GABRB3, GMEB2, NR4A2, BAG6, POLR3C, S1PR2, NPM2, ZMYND11, C12orf57, GHRHR, RBFOX1, HIVEP1, ZFYVE9, MKRN1, VCPKMT, PCCA, MAP2, SNX5, LTBP1, ENSA, PPP1CC, MYO9B, SMC5, CLIP3, USP48, HSPA8, HPR, GATA6, SLC16A7, ZNF311
Column: mmc4.xlsx-S3_Luciferase_Reporter_Assay-SYMBOL

Genes (38): LTBP1, ELOA, PCCA, HIVEP1, GATA6, EFNB2, VCPKMT, KNTC1, PPP1R12A, BAG6, ENSA, SLC29A2, RBFOX1, SNX5, GHRHR, CLIP3, PPP1CC, HPR, USP48, POLR3C, ZMYND11, NFATC4, MAP2, ZFYVE9, CNR1, GM2A, GMEB2, NSD2, SMC5, S1PR2, GABRB3, OXSR1, ZNF311, MYO9B, C12orf57, HSPA8, MKRN1, SLC16A7
Column: mmc4.xlsx-S3_Luciferase_Reporter_Assay-Fig3_Label

Genes (6): USP48, NSD2, NR4A2, SMC5, MKRN1, C12orf57
Column: mmc5.xlsx-S4_1_LCL_Sequencing_Counts-SYMBOL; mmc5.xlsx-S4_2_AEI_ATI_Results-SYMBOL

Genes (920): BAG6, CLDN23, CNTN2, RASGEF1A, CEP57, SLC4A3, CADPS, MAN1A2, LTB4R, PLEKHO1, MAP3K11, EML1, AMFR, RDX, HHAT, UTP18, WDR55, SLC38A2, ARL10, MRPL48, NFKB1, FGGY, NUP93, NAV1, SOHLH2, MFAP5, USP2, LZTS2, AQP4, ZNF585A, UBE2K, FBXO9, GRIK4, PPP2R2B, MTRES1, KLK10, ZNF672, CHMP2A, TAF4B, SCGB2B2, IL33R, SLC8B1, DHX58, CAPN7, DIAPH1, PRKCD, NPY1R, DDB2, GPC1, MYZAP, DHX37, SEC24D, RDH13, IFI35, HINFP, CDC42BPB, POLD3, MYO9B, LRRC4C, ABHD14A, SIMC1, ALDH3B2, SAR1B, STRA6, FBXL19, UBTF, MIS18BP1, NTN5, PRR13, ABCG4, RPS6KA1, SLC41A3, ACSL1, CLEC3B, HSD17B2, TRPV3, AKAP10, TXNRD2, ECHDC3, CRYZ, GHRHR, GPX3, SLC25A17, CORO1A, INTS11, SCAPER, TAFA2, RBBP8, FEV, RNF34, RBM38, GCH1, ADPGK, KLHL2, NECAP1, GTF2E1, HOMER3, GAB1, RCHY1, LNX2, HDGFL2, MRM1, AXDND1, CCDC92, TRMT10B, HPS4, RAB5A, ATM, ETV3, SLC29A2, RBMXL2, CPSF6, ALDOC, APBA3, SLC14A1, TMEM205, ADAMTS3, MFSD6, OTULIN, ALPK3, KRT8, GABRA5, MKRN1, GLRX2, NOL4, PPP1R15B, RNASET2, ZNF821, TCF20, GPR63, ZNF438, ZNF146, RAPGEF2, NSD2, RIPOR3, CAMK2D, BRSK1, PIK3AP1, ZFP36L1, ZNF177, DSC2, PDZRN3, SMARCA4, EEA1, POU2AF2, CIBAR1, CHRNA3, CARMIL2, NBR1, BAZ2B, GSDMD, AMIGO2, AGPAT3, SAXO1, HOXC11, CSDE1, POGK, MEF2C, TCF21, UTS2B, CUL3, RAPGEF5, SNX5, TFEB, TRMO, IFI27, FEM1B, FAM107A, PHF5A, GPBP1, DNAJB5, ITGAL, STK25, RHOB, PRKAR2A, OR10H1, COL13A1, ZMYND8, GSTM4, NKD1, FAM90A1, SIRT1, CREBRF, KRAS, XKR7, BRD2, CNR1, RAB2A, ANP32E, RNF19A, NFKBID, RNF43, CIMIP6, NDUFA7, CHD1, ZNF311, SIPA1L1, ACACB, ANKHD1, UGDH, ATP5F1A, UBE2M, PBRM1, C8orf34, COBL, PPFIA4, GM2A, CNOT4, LONRF1, SOBP, SLC10A2, LEF1, EFHC1, SMC5, SPMAP2, VDAC2, LTBP1, SPATS2L, KLRD1, EOGT, DNAJB6, ZFAND4, COA1, SLC26A7, GLB1L3, CYFIP2, TCFL5, NWD1, DNASE1, NRG1, ATP1A1, PRR11, MB, SCAF11, SCOC, USP25, KLF13, HGD, DCAKD, MYO3A, PRR33, MAL2, WDR46, CERS4, HS3ST5, WDR74, TFG, IRX3, PTPRE, MRPL18, PYHIN1, ARRB2, TMEM63C, SOWAHB, MLIP, CBFA2T2, GRINA, CCR4, CCNY, VIPR2, HRCT1, NCAPD2, MAP2K5, LRTOMT, RGS5, IRF2BPL, RDH10, RPL18A, HSPB8, BNC2, SEC11A, CIB2, RETREG2, CSNK1G2, VSX2, SCAND1, TMEM64, TLX1, WIPI2, TJAP1, CFL1, KLHL21, PIAS2, RARA, VTN, PPP1R12B, TRPS1, ARHGEF7, TOLLIP, KIRREL3, MRPS9, KCNJ16, EPOP, LRRC8E, RAD21, HDAC11, ADAM32, ELOA, GTF2F1, LONP1, CDH5, LRRC38, SLC16A7, C6orf89, SRRM2, NR5A2, NRXN1, IGF1R, TAF1B, TBC1D5, KAT6A, SLC6A4, WDR59, TUBA1B, DDR1, HYAL2, ZNF366, POC1B, NRXN3, HECTD2, BTNL9, CXXC5, NPC1, PDE7A, ZNF248, ATP8B1, LRRC8D, ATP6V1A, GNA13, IL7R, MATK, PDE3B, ERI3, SPECC1L, CALHM2, LCP1, CYYR1, PPP1CB, NUFIP1, DCLRE1C, PTTG1IP, KLHL8, CEP112, ZNF200, MCM9, TRAP1, ITGB1, PLCL2, GABRB3, ZNF841, TMEM235, PSMD2, PLEKHB2, BDKRB2, SPRED2, YPEL4, PSEN2, CUL4A, ZNF706, HTR4, RNF6, GSE1, HSPA5, LSM8, TPD52L3, SETD2, SLC31A2, RPS6KA5, USH2A, DCLK2, DNAJC7, DNAJB8, SLC26A2, UBE2L5, GNG7, CYP26A1, SEPHS2, NFS1, ACTRT3, LRFN5, PHAX, RPP14, COPZ1, MAP2, ZFYVE9, PTPN3, IMPDH2, CHST11, EFNB2, C6, TYR, CTSB, OR52A1, THYN1, CCDC80, DYNC2H1, SNRNP40, POLE4, PRKCG, RMDN2, PSME3IP1, MAP1LC3B, ESRRA, CCDC83, CRYZL1, FAM3C, CIMAP1D, HOXB4, KLHL26, SOX4, NDUFA9, NUP43, C1orf146, SLC8A1, TRIM2, TOP1, AARS1, ST8SIA2, CXCR6, ZNF32, PJVK, FASTKD5, DBP, SLC2A14, NFIB, PSG11, TBCEL, BFAR, PRDM6, SP1, FBN3, LEUTX, CRISPLD2, CAMKK1, ZNF26, PLXNA4, DNAAF5, RAB30, UBE2D2, SLC22A7, APOC4, HSPBP1, SLC39A12, ADRA2A, TIPE3, TMEM165, KIAA0319L, MTFR1L, SDHAF3, CFAP20DC, TRMU, SMIM32, HACD3, ATXN2, STXBP6, ARID1B, MAD1L1, CRYM, EGFL7, CFAP69, SNRPN, KMT2E, CAST, THSD7B, BMP10, MMP25, MYOCOS, SCNN1A, SMIM5, MLPH, EPHX2, EIF4G3, P2RY12, DMRTA2, LGALS3BP, TMEM123, NIN, OXSR1, MAZ, CHPF, ZNF687, MYO5C, LGALS8, C12orf57, VGLL4, NRBP1, C1QTNF1, FGFR2, GULP1, KIF6, UNC79, TMEM183A, HSD17B13, TCN2, ECSIT, ZRANB3, ZNF267, PRMT2, LPIN1, MTA3, PPP1CC, HSP90B1, ROBO3, DRC12, N4BP1, NAPEPLD, ANXA2, MYBPC1, CYTH1, SRP54, TBC1D7, ZSCAN30, FUBP3, EVL, MED7, MPP7, WRAP53, SBNO2, FBXO42, PAXBP1, RNPC3, GET3, PRR5, CCNB2, TEX9, LRRTM4, FGF19, NAPRT, BBS2, ANXA6, POGLUT3, ALMS1, CDON, COL12A1, ZBTB7C, EPB41L2, PLEKHG3, ELAVL1, ADGRG1, TIGD2, ADTRP, ZNF433, GPAT4, LZTFL1, PCK1, SNX33, CENPE, LIPA, RPL17, FIZ1, KITLG, MPDZ, TMEM106B, DAXX, SLFN12L, ICA1L, SAMD4B, ZNF747, TGIF2, TSC22D2, ITSN2, PHLDA1, ALG12, CCN6, TCF4, UBE2Q2, NOS1, STK11, TRNT1, SYT16, STATH, STX4, PLAGL1, TMEM243, RPL27A, PPP1R12A, G3BP2, TGIF1, NINJ2, EBF2, HSPA8, SYNPO, TSPAN4, POLR3C, MNS1, ABCB9, LSM6, VWC2, TPP1, RUFY4, MEPCE, ESCO1, FBRS, WDR45B, ZMYND11, SATB1, PRPF18, GTF2A2, MRFAP1, TPM4, SYNE1, OR2B11, ATXN7, CDS1, BACH1, MSH2, DDX19B, NR2E3, SPAAR, ADAMTSL4, OR1L8, CEP41, WDR20, PLSCR3, KCNAB2, CHST4, ERO1A, ENSA, HRH2, PPM1D, TENT4A, NAA40, CLDN4, VPS36, VCPKMT, LEKR1, CHSY3, PCCA, EXTL2, TMOD3, PDE4B, RBM47, ENDOV, RIMKLB, ZNF503, CALN1, DNAH9, CLIP3, A1CF, LENG8, SLC38A10, SOCS2, EPAS1, AS3MT, CEP68, HDAC9, PLEKHA3, FCER2, ITGB8, OSBPL5, MYADM, CYP26B1, MATR3, CITED2, SEMA4D, SLC19A2, HAPSTR1, CHRM2, HADH, IK, ZBTB20, SLC16A14, SYTL2, TXNL1, ARL14EP, AGRN, IL12RB1, ZFPM2, PSMG4, BTG3, SLC3A2, KCNJ15, TIRAP, MDGA1, TSTD2, DECR1, KPNA3, UBE2C, BRSK2, TMEM132D, LTBP2, ZP2, ECT2, STK36, CALD1, MCCC1, ZDHHC21, GLIS2, RHOA, QRICH1, PRLHR, LSP1, ZSCAN23, DMTF1, CAMK2A, ITGA5, SLCO1A2, MSH6, SLC35H1, NADSYN1, SRM, UBE2S, CAPN12, NAP1L4, PTPRM, EIF5, CASP4, CD27, ZNF644, VWCE, MTCL1, KCNN2, STOML3, ARMC8, COP1, EDNRB, RBFOX1, SYMPK, AP3B1, VANGL1, KPNA2, SRA1, DOK4, SIDT2, RPN1, S1PR2, TMEM200C, GMEB2, CTSF, NPM2, RAB6B, ACER3, NFATC4, CTNNA2, ELOVL6, SLC27A6, AMDHD1, BMPR1A, ZNF514, CETN3, LINGO1, CHST5, INPP5E, KNTC1, NAALAD2, ADAMTSL1, SGK1, RSBN1L, NR4A2, ZBTB4, SLC25A29, ZNF724, ZNF559, TMEM14C, TRIM5, PTPRJ, BHLHE22, FZR1, CKAP2, IL2RA, BIRC2, LHX3, CLN3, PLK5, ISL1, DLG2, UBE2I, EIF4A3, LRMDA, MOB3C, MUC7, EFHD2, USP48, ADCY7, ANKS1B, HPR, SLC35A4, TAPBPL, NEIL2, KDM5B, SLITRK3, RIGI, SCYL1, TLCD3A, CLRN2, ELFN2, MRPL34, VEZF1, ABI3BP, ZNF529, BEST3, SPRED1, CANX, MKNK2, GCNT3, CRHR2, LRFN2, CMIP, MIB2, GRWD1, ERCC1, ANKRD11, RPL37A, TMPO, FLAD1, GATA6, GLRB, RASEF, CHRNB4, ATXN7L3, SLFN5, ZFP36, ARPC1B, PPDPFL, HIVEP1, AUTS2, ERMP1, VAMP1, GHRL, TMEM250, ACAD11, BCL11A, DTNA, KRTAP5-1, DNAH14, DDB1, RAP2B, WDR1, MCM4, MOCS2, ADGRE3, ZNF570, KLF3, SYT5, GJC1, TRIM56, POLE2, ZNF432, EIF4A2, TAOK3, N4BP3, DNAJC28, GFI1B, RBM17, SLC25A19, PPP1R9B, MYG1, ATP6V1C2, PALS1, SPON2, AJAP1, SLC38A4, OR7C1, TAF10, FBXO46, PEX5L, CCDC14, ZNF677, JPH4, PCDH10, COL10A1, RPS6, USP36, MLXIP, NUDT4, LRRC2, LAG3, INIP, SLC6A1, SNAP23, SASH1, CXCR5, CCDC112, P2RY2, KCNJ12, TRIM3, CDIPT, TAS2R8, TAOK2, ANO2, ARAP1, HDAC4, ZBED4, RSPO1, RAI1, CDH20, BANF1, NAT1, CACYBP, PPP1R3D, EEF2, AHSP, TXNDC16, OR4D10, RSPH3, ISLR2, IRF6, ACYP2, IL15, OOSP2, ZNF571, SERPINE2, APTX, PLEKHF2, SLFNL1, BTNL8, POLI, APEH, ZNF800, CHRNB3, GABRA1, DYNC1LI2, RPSA, RAB40C, SH3BP4, LNX1, ACVR1, TMED3, ERVFRD-1, RANBP3L
Column: mmc6.xlsx-S5_2_CreON_Monosome-Total_RNA-SYMBOL; mmc6.xlsx-S5_3_CreOn_Monosome-Polysome-SYMBOL

Genes (918): GHRHR, HAPSTR1, ITGB8, EIF5, CFAP69, INPP5E, TRIM3, KLHL21, TPM4, SRRM2, CFAP20DC, EIF4A3, WDR59, NFS1, SPATS2L, DLG2, AMIGO2, CRYZ, KDM5B, EEF2, TMPO, LZTS2, LHX3, FIZ1, FEV, MRPS9, SYT16, AQP4, CNTN2, ROBO3, PDE3B, BMP10, RBBP8, HDAC9, RBM47, STK11, ALDOC, PLCL2, STXBP6, ENDOV, CREBRF, CDC42BPB, TMEM183A, SPON2, SLC2A14, TMEM165, PLEKHG3, THSD7B, TAOK2, CHRNB4, DHX58, ELOA, ICA1L, ZNF706, SOBP, TXNRD2, PPP1R9B, LINGO1, PRKAR2A, SAMD4B, ZNF26, MYO9B, PCK1, KMT2E, DCLRE1C, TCFL5, WDR74, SLC16A7, RSBN1L, ZNF724, LTBP2, GPBP1, RBM38, ALDH3B2, TCF4, CXCR6, CRISPLD2, CLN3, KCNJ15, LEF1, SCYL1, HDAC4, ARL10, MAP3K11, PALS1, NEIL2, RETREG2, SLC14A1, SP1, VSX2, EEA1, ELOVL6, CYP26A1, SH3BP4, DNAJC28, GABRB3, PLSCR3, POLE4, CLDN23, ZSCAN23, ZNF433, HSPBP1, SCAPER, APBA3, VIPR2, KIRREL3, DNAJB8, TGIF2, MLPH, STATH, KCNN2, MYOCOS, LEKR1, P2RY12, ZFAND4, RARA, CITED2, HS3ST5, GTF2F1, SNAP23, AP3B1, SNRPN, FASTKD5, CBFA2T2, CSDE1, MRPL48, AMDHD1, HSPA5, TMEM200C, TUBA1B, CUL3, DNAJB5, PPP1R12A, RDX, LRRC2, POGLUT3, ZNF311, SCOC, XKR7, LGALS3BP, PLEKHF2, UBE2S, GCH1, CERS4, NRBP1, NFATC4, TYR, EVL, PSMG4, SEC24D, NAPEPLD, RSPO1, TRPV3, NINJ2, TFEB, DCLK2, MIB2, SLC35A4, UBE2I, CIBAR1, SETD2, ATXN7, LRTOMT, ABHD14A, CYYR1, RASEF, WDR45B, CYTH1, EFHC1, TAOK3, DNAH14, NAA40, PHAX, CHRNA3, DOK4, SLC35H1, FEM1B, ZNF585A, PIAS2, SOHLH2, DYNC2H1, BRSK2, LZTFL1, HPR, KLHL2, LRRC8E, SLC25A19, ZNF248, CIMIP6, RAD21, ITGB1, ISL1, BAG6, ACACB, ADPGK, BFAR, ZFP36L1, INIP, UBE2D2, ARHGEF7, CAST, ZNF800, FZR1, PTPRE, PLXNA4, SAXO1, GHRL, SLC25A17, EPAS1, CYP26B1, RAI1, KLHL26, MIS18BP1, MYO5C, POC1B, TBC1D5, MAZ, HSP90B1, ZMYND11, POLI, HHAT, CDH5, NSD2, SLC29A2, APTX, PPP1R3D, GET3, OXSR1, SBNO2, KLHL8, SLC38A2, KLF3, KRT8, ZRANB3, ZSCAN30, SLFN12L, MPP7, ABCG4, LCP1, SLCO1A2, EBF2, AGPAT3, MUC7, IRF2BPL, CHMP2A, PTPN3, UBE2Q2, DDR1, HDGFL2, LSP1, UBTF, GRWD1, SIDT2, MCCC1, THYN1, MAP1LC3B, RAPGEF2, AMFR, ALG12, CKAP2, NUDT4, C6, MEF2C, GLIS2, ZNF503, BNC2, LRRC4C, ERCC1, RIGI, NDUFA9, LNX1, CEP57, S1PR2, MDGA1, FGGY, ESCO1, TJAP1, PRMT2, EPOP, STX4, ZFP36, RPS6, LONP1, KPNA3, FBN3, PRR5, MKNK2, SIMC1, EXTL2, DNAAF5, TIPE3, LENG8, P2RY2, ANKRD11, GNA13, GABRA1, BEST3, STK36, SLC25A29, PPDPFL, NUP43, SIPA1L1, C1orf146, WDR46, RPL37A, MOB3C, GABRA5, RNF19A, ITGAL, MCM9, SERPINE2, HADH, ADAMTSL1, DDX19B, USP36, CHRM2, PLK5, COBL, COP1, NCAPD2, CALD1, GMEB2, ACTRT3, KAT6A, QRICH1, RASGEF1A, SLC38A4, ARPC1B, ELFN2, ZFPM2, VAMP1, MRM1, AUTS2, FGFR2, COL13A1, SLC10A2, DNASE1, RPL17, MED7, DYNC1LI2, TSC22D2, TOLLIP, IFI35, KNTC1, VWC2, MTFR1L, CETN3, CCDC83, SLC31A2, ATM, EIF4G3, MTA3, DNAJC7, C12orf57, RBMXL2, ZNF841, CFL1, FAM107A, EML1, NFKBID, FAM90A1, MYBPC1, RBFOX1, HSPA8, LRFN5, CCDC112, UBE2K, YPEL4, UTS2B, ABCB9, SGK1, CNOT4, ECT2, USP25, SMIM32, ATP5F1A, SMIM5, CMIP, FBXO42, TAPBPL, LPIN1, GPC1, NBR1, HGD, VANGL1, SLC8B1, USP48, BRSK1, SLC26A7, RPL27A, TMED3, INTS11, RAPGEF5, DAXX, TMEM250, ZBED4, PHLDA1, LRFN2, PRKCD, TMEM235, GAB1, STRA6, LEUTX, CORO1A, HOMER3, APEH, LRRC8D, OR1L8, CDIPT, DCAKD, LIPA, CHRNB3, TRMT10B, ZNF559, TRMO, TPP1, EPB41L2, IL12RB1, DIAPH1, SLC4A3, A1CF, BHLHE22, CCDC92, RAB6B, COL12A1, ZNF366, SOWAHB, ZMYND8, HRCT1, EOGT, SLC38A10, NAP1L4, ARRB2, AKAP10, SLC8A1, MPDZ, NPY1R, CXXC5, TRIM56, CLEC3B, TSPAN4, LRRTM4, USP2, PBRM1, DRC12, TEX9, HYAL2, MTCL1, N4BP1, SLFNL1, NDUFA7, PHF5A, BACH1, SRP54, SYT5, SCNN1A, POLE2, NECAP1, C1QTNF1, MATK, PPP1CC, GLRB, ZNF747, ZNF267, HIVEP1, PRR13, PEX5L, KLF13, FUBP3, DNAH9, MMP25, NWD1, MYG1, TPD52L3, CAMK2A, BRD2, OR7C1, NAV1, JPH4, MCM4, RBM17, VDAC2, ZNF177, NKD1, TFG, DHX37, CLRN2, ENSA, N4BP3, CDS1, SLITRK3, HPS4, PPP2R2B, C8orf34, MKRN1, LSM8, CPSF6, HSD17B2, PSEN2, MRPL34, BIRC2, TXNL1, BTNL8, MSH6, KPNA2, CTNNA2, CCDC14, SAR1B, ALPK3, CNR1, SRA1, TMEM132D, CD27, NADSYN1, CASP4, UBE2C, EIF4A2, SEMA4D, PSG11, GPX3, SIRT1, ZNF432, KLRD1, PIK3AP1, IL15, RHOB, DDB1, ARMC8, SPMAP2, CANX, VTN, MAD1L1, CHST4, GPR63, TIGD2, SLC6A4, AS3MT, ANKHD1, SYMPK, MLXIP, ANXA2, ZNF672, SEC11A, NRG1, DMRTA2, IL2RA, RNPC3, CRYZL1, FBRS, OR2B11, CAPN7, AGRN, ZNF438, PPP1CB, DNAJB6, PTPRJ, STK25, RAB40C, BCL11A, FBXO46, IRX3, CEP41, SPECC1L, CEP68, ZNF677, DBP, TBC1D7, TMEM14C, NOL4, TMEM64, RPL18A, CCR4, PJVK, NUP93, CADPS, ADAM32, GM2A, FLAD1, SCAND1, HRH2, MYO3A, ETV3, SLC16A14, RCHY1, ERO1A, ERVFRD-1, IGF1R, ITGA5, ZNF570, KCNJ12, ACYP2, TSTD2, BDKRB2, ALMS1, DMTF1, SPAAR, TMOD3, DDB2, ANXA6, ANKS1B, KCNAB2, GFI1B, GPAT4, TRNT1, EDNRB, EPHX2, BTNL9, MAP2, UGDH, SMARCA4, CSNK1G2, CAPN12, PLEKHA3, ATP8B1, LAG3, SEPHS2, TCN2, TAFA2, TMEM123, NFIB, MYADM, ZNF571, WIPI2, LONRF1, PLEKHO1, MAL2, ST8SIA2, TOP1, LRRC38, SLC27A6, ABI3BP, OSBPL5, MATR3, SNX5, ACSL1, SLC22A7, SCGB2B2, EFNB2, TRMU, ACAD11, POLD3, RSPH3, SLC26A2, VEZF1, ATP6V1C2, CRHR2, CENPE, PPFIA4, CHPF, ISLR2, PTTG1IP, MB, MSH2, CIMAP1D, SLFN5, PTPRM, ARL14EP, ZNF514, NAALAD2, SRM, SOX4, ADTRP, MYZAP, RNF6, NIN, RNF43, AJAP1, OOSP2, CALN1, TRAP1, ZDHHC21, SATB1, NRXN1, KIAA0319L, UNC79, DTNA, RHOA, UBE2M, NPM2, POLR3C, CALHM2, TRIM2, GCNT3, CHD1, PRDM6, NR2E3, PAXBP1, PRPF18, SDHAF3, HSPB8, VWCE, ACER3, CHSY3, FBXO9, COA1, TRPS1, ZNF200, ECHDC3, HOXB4, MAN1A2, POU2AF2, ZFYVE9, PPP1R15B, WDR1, ZBTB4, CDON, ZNF644, ZNF529, SMC5, EGFL7, PSME3IP1, ERMP1, ATP1A1, ADCY7, RUFY4, KCNJ16, ERI3, ZBTB7C, MNS1, CACYBP, ITSN2, ECSIT, GJC1, BMPR1A, TLCD3A, BBS2, GNG7, RIPOR3, GSE1, RAB30, SPRED2, VPS36, PDE4B, RPSA, KIF6, CAMK2D, VGLL4, ADRA2A, APOC4, TMEM106B, FAM3C, RAB5A, PSMD2, GLRX2, TMEM243, ZBTB20, PDZRN3, ZP2, PPP1R12B, TAF1B, MOCS2, PLEKHB2, ADGRG1, HDAC11, TAS2R8, MAP2K5, TAF4B, LGALS8, CCN6, RAB2A, SASH1, SYNE1, SOCS2, CLDN4, RIMKLB, SCAF11, LTBP1, DSC2, AXDND1, ANP32E, PRKCG, TENT4A, OR10H1, CXCR5, PCDH10, KITLG, ADAMTS3, RPP14, TMEM205, GSDMD, SLC3A2, RAP2B, TIRAP, CIB2, RMDN2, GATA6, IL33R, UBE2L5, G3BP2, SLC19A2, CYFIP2, CUL4A, ADGRE3, DECR1, MRFAP1, MEPCE, RGS5, IMPDH2, PCCA, ARAP1, OTULIN, GTF2A2, SLC39A12, COL10A1, SYTL2, CHST5, TCF21, MTRES1, RNASET2, NR5A2, HOXC11, SPRED1, WRAP53, NFKB1, SYNPO, ELAVL1, ARID1B, LTB4R, CRYM, ADAMTSL4, FBXL19, ATXN2, TAF10, IFI27, SLC41A3, NAT1, VCPKMT, ESRRA, PYHIN1, FCER2, RDH10, NAPRT, MLIP, WDR55, HACD3, FGF19, PDE7A, IL7R, HINFP, MRPL18, CAMKK1, CTSF, KRAS, BTG3, POGK, KLK10, ANO2, TCF20, AARS1, MFSD6, STOML3, NR4A2, TGIF1, CCNY, BANF1, NPC1, GULP1, PPM1D, WDR20, C6orf89, CLIP3, ZNF32, COPZ1, CCNB2, EFHD2, TBCEL, ZNF687, RPS6KA1, RANBP3L, CCDC80, NTN5, PRR11, ATP6V1A, SLC6A1, CTSB, IRF6, CHST11, SNRNP40, OR52A1, ATXN7L3, HTR4, TXNDC16, TRIM5, HSD17B13, ZNF146, KRTAP5-1, SNX33, RPN1, GRIK4, LRMDA, NUFIP1, CEP112, NOS1, RPS6KA5, BAZ2B, UTP18, PRR33, GSTM4, ACVR1, TLX1, HECTD2, GRINA, LNX2, USH2A, LSM6, TMEM63C, NRXN3, CDH20, RDH13, CARMIL2, GTF2E1, RNF34, IK, MFAP5, ZNF821, OR4D10, PRLHR, AHSP
Column: mmc6.xlsx-S5_5_CreOFF_Total_RNA-DNA-SYMBOL; mmc6.xlsx-S5_6_CreOFF_Polysome-Total_RNA-SYMBOL

Paper: PMC12859497 (part 2 of 2)
